Paper: PMC8190204
Source: Rummagene, which extracts columns of genes from supplementary tables. Genes are given as human symbols even where the study used another organism, and not in the table's order.

Column: 11357_2020_Article_283.nxml--Gene
Caption: a genome-wide association study (GWAS) for leukocyte TL in 78,592 individuals of European ancestry [**1**]  SNPs selected as instrumental variables and their associations with leukocyte TL in ENGAGE consortiumRARP1SENP7TERCNAF1MOB1BTERTPRRC2ACARMIL1POT1STN1 (OBFC1)ATMDCAF4MPHOSPH6RFWD3TERF2ZNF208RTEL1RTEL1/ZBTB46RTEL1/STMN3
Genes (15): ZNF208 RTEL1 PRRC2A TERT DCAF4 APBB1IP MOB1B POT1 RFWD3 CARMIL1 NAF1 MPHOSPH6 SENP7 ATM TERF2
